Source: Rummagene, which extracts columns of genes from supplementary tables. Genes are given as human symbols even where the study used another organism, and not in the table's order.

Genes (5): ACTN4 CD2AP NPHS2 NUP93 WT1
Column: 467_2021_5134_MOESM1_ESM.docx-0-Unnamed_0
Caption: (DOCX 23 kb)

Paper: PMC8497325
